Paper: PMC12765828
Source: Rummagene, which extracts columns of genes from supplementary tables. Genes are given as human symbols even where the study used another organism, and not in the table's order.

Column: mmc1.pdf-1-Protein; mmc34.pdf-31-Protein
Genes (13): ACE2 BMPER CA12 CD302 CHI3L1 CTSL GDF15 GPR37 HAVCR1 IL4R NEFL PIGR TNFRSF10A

Column: mmc1.pdf-2-GGT1; mmc34.pdf-32-GGT1
Genes (13): BST2 COL4A1 CSF1 CXADR GALNT10 IL18BP IL1R1 LAYN LRG1 LTBP2 NCR3LG1 RAB6A TGFBR2

Column: mmc1.pdf-3-Features; mmc34.pdf-33-Features
Genes (31): ANGPT2 ANGPTL3 AREG CCL11 CD302 CDNF CNTN5 CRH CST5 EGFLAM GFAP GJA8 IL20 KDM3A LDLR LRG1 LYZL2 MCEE MORF4L1 NEFL NELL2 OSCAR RAB6A SDK2 SHH TIMD4 TLR3 TNFRSF10C TP53 TP53BP1 UBQLN3

Column: mmc1.pdf-4-NUDT15; mmc34.pdf-34-NUDT15
Genes (17): CDH3 CHEK2 CHGB CTSZ GDF15 GPC5 GSAP HEPACAM2 LBP LYPD8 MEP1B NPPB NPTXR RASA1 SMC3 UMOD VGF

Column: mmc1.pdf-5-Features; mmc34.pdf-35-Features
Genes (33): ADAMTS8 ANGPTL3 AREG ATP5F1D C1QL2 C1QTNF5 CBS CCDC50 CCL11 CFHR5 CHL1 CNTN5 CPVL CST5 EGFLAM FGFBP1 GFAP IGFBP2 IL15 ITGA11 LBP LDLR LRG1 MMP7 NEFL NXPE4 PDE1C PTPRR SHH TFF1 TLR3 TPMT UBQLN3

Column: mmc1.pdf-6-GATA3; mmc34.pdf-36-GATA3
Genes (16): AARSD1 CD58 CNTNAP4 CTSH F9 FRZB GDF15 HEPACAM2 HPGDS IL11 IL31RA MMP12 MYOC NELL2 PIGR TPBGL

Column: mmc1.pdf-7-Features; mmc34.pdf-37-Features
Genes (31): APOM ARHGAP5 BST2 CHL1 CRNN DGCR6 DNAJB8 FASLG FRZB GDNF GNPDA2 GZMB IFNL1 IL19 IL3 LGALS3 LRRC25 NDRG1 NEFL PTPRH RANGAP1 RRM2 SELP SEMA3G SPINK2 TCL1B TNFRSF10C TNFSF10 TNFSF13 TPRKB UMOD

Column: mmc1.pdf-8-ANGPT2; mmc34.pdf-38-ANGPT2
Genes (16): ACTN4 ADA2 BCL7B CD33 COL4A4 EDA2R ENTPD6 FHIP2A ITGB5 KRT5 NCAM2 OGT PSMA1 RGS8 SELPLG TSHB

Column: mmc18.xlsx-Sheet1-Table_S19_The_trajectories_of_plasma_protein_levels_before_epilepsy_diagnosis_Related_to_Figure_2A; mmc19.xlsx-Sheet1-Table_S20_Cluster_results_of_epilepsy-associated_protein_trajectories_Related_to_Figure_2B-2D; mmc24.xlsx-Sheet1-Unnamed_1; mmc25.xlsx-Sheet1-Unnamed_1; mmc26.xlsx-Sheet1-Unnamed_1; and 6 more
Genes (103): ACE2 ACVRL1 ADGRG1 AMBP ANGPT2 AREG ASGR1 BMPER BST2 BTN2A1 C7 CA12 CD27 CD274 CD302 CD74 CEACAM6 CHGA CHI3L1 CKAP4 CNTN5 COL4A1 COL6A3 COLEC12 CSF1 CST3 CTSL CXADR DLL1 DSC2 EDA2R EFNA4 EPHA2 EPHB4 FAM3C FSTL1 FSTL3 GALNT10 GDF15 GFAP GFRA1 GGT1 GPR37 GPRC5C HAVCR1 HAVCR2 IGFBP4 IGFBP7 IL18BP IL1R1 IL4R ITGBL1 KLRB1 LAYN LGALS4 LGALS9 LILRB4 LRG1 LTBP2 LTBR LY9 NBL1 NCR3LG1 NECTIN2 NEFL NPC2 OCLN PALM2AKAP2 PDCD1LG2 PGF PIGR PIK3IP1 PILRA PLAUR PRG2 PRSS8 RAB6A RBP5 REG3A REN RNASE1 RNASE6 RNASET2 RNF149 SCARB2 SHISA5 SIGLEC1 SIRPB1 SPINK1 SPON2 TGFBR2 TIMP1 TNFRSF10A TNFRSF10B TNFRSF11A TNFRSF14 TNFRSF1A TNFRSF1B TNFRSF6B UMOD VSIG2 VSIG4 WFDC2

Column: mmc23.xlsx-Sheet1-Table_S24_The_results_of_the_protein-protein_interactions_network_for_epilepsy-associated_proteins_Related_to_Figure_3D
Genes (70): ACE2 ACVRL1 ADGRG1 AMBP ANGPT2 AREG ASGR1 BST2 CA12 CD27 CD274 CD74 CEACAM6 CHGA CHI3L1 CKAP4 COL4A1 COL6A3 COLEC12 CSF1 CST3 CTSL CXADR DLL1 DSC2 EDA2R EFNA4 EPHA2 FAM3C FSTL1 GDF15 GFAP HAVCR1 HAVCR2 IGFBP4 IGFBP7 IL18BP IL1R1 IL4R ITGBL1 KLRB1 LGALS9 LILRB4 LRG1 LTBP2 LTBR NBL1 NCR3LG1 NECTIN2 NPC2 OCLN PDCD1LG2 PGF PILRA PLAUR PRSS8 REG3A REN RNASE1 RNASE6 RNF149 SCARB2 SIGLEC1 TGFBR2 TIMP1 TNFRSF10A TNFRSF10B TNFRSF11A TNFRSF14 TNFRSF1A

Column: mmc23.xlsx-Sheet1-Unnamed_1
Genes (62): ANGPT2 BMPER CD27 CD274 CD74 CEACAM6 COL6A3 CSF1 CST3 CTSL EPHA2 EPHB4 FAM3C FSTL1 FSTL3 GDF15 GFAP GFRA1 HAVCR1 HAVCR2 IGFBP7 IL18BP IL1R1 IL4R ITGBL1 KLRB1 LAYN LGALS4 LGALS9 LILRB4 LRG1 LTBP2 LTBR LY9 NCR3LG1 NECTIN2 NEFL NPC2 OCLN PDCD1LG2 PGF PIGR PILRA PRG2 PRSS8 REN RNASE1 RNASET2 SCARB2 SIGLEC1 TGFBR2 TIMP1 TNFRSF10A TNFRSF10B TNFRSF11A TNFRSF14 TNFRSF1A TNFRSF1B TNFRSF6B UMOD VSIG4 WFDC2
